Source: Rummagene, which extracts columns of genes from supplementary tables. Genes are given as human symbols even where the study used another organism, and not in the table's order.

Genes (148): A1BG ABI3BP ADAM22 ADAM29 ADAMTS7 ADAMTSL1 ADAMTSL3 ADGRF5 ANK2 APOB BDNF BMP1 BMP5 BMP8A C5 C8A C9 CBLN2 CDH11 CDH5 CFHR1 CHRDL2 CLEC12B CLEC4D CLEC6A CLTC COL10A1 COL11A1 COL11A2 COL12A1 COL19A1 COL1A1 COL1A2 COL21A1 COL22A1 COL24A1 COL26A1 COL27A1 COL2A1 COL4A2 COL4A3 COL4A4 COL4A5 COL4A6 COL5A1 COL5A2 COL5A3 COL6A1 COL6A3 COL6A5 COL6A6 COL7A1 COL9A2 COLEC10 COLQ CRNN DLG5 EFEMP1 EGLN2 EMID1 F5 FAM20C FBN1 FCN2 FGA FGF2 FGF22 FGF5 FGF6 FKBP1A FLG FLG2 FN1 FRAS1 GPATCH3 GSN H2AB1 HAPLN2 HMCN1 HRG HRNR HSPG2 HTRA1 IGF2R IGSF10 IL12B INSL6 ITIH3 KRT1 KRT2 KRT9 LAMB4 LGI3 LMAN1 LRP1 LTB LTBP2 MACROH2A1 MACROH2A2 MEGF8 MEP1B MFAP3 MINPP1 MMP24 MUC16 MUC20 MXRA5 NAGLU NODAL NOTCH4 NPNT NRG2 PCSK5 PCSK6 PDGFRB PGAM1 PI16 PLXNB2 PLXNB3 PLXND1 PRG4 PRSS12 PSPN RYR1 SEMA3F SEMA6C SERPINA10 SERPINB1 SPARCL1 SVEP1 SYNE2 TCN2 TECTA TGFBI TGM1 THAP4 THBS3 TLL1 TLL2 TMPRSS15 TPO VCL VIT VWA7 WNT6 WNT8B WNT9A WNT9B
Column: ART-71-196-s001.docx-2-Unnamed_1
Caption: ELISA, immunoprecipitation and osteoclast cultures, and in vitro bone erosion assay are provided in **Supplementary Materials and Methods**  Click here for additional data file

Genes (126): ADAMTS12 ADAMTS14 ADAMTS20 ADAMTS8 ADAMTSL1 AGGF1 ANGPT1 ANK2 ANOS1 ANXA1 ANXA4 AREG C1QA C1QTNF1 C1QTNF8 CCN6 CHRDL2 CILP COL11A1 COL11A2 COL13A1 COL14A1 COL15A1 COL16A1 COL17A1 COL18A1 COL19A1 COL21A1 COL22A1 COL24A1 COL25A1 COL27A1 COL28A1 COL4A1 COL4A2 COL4A3 COL4A4 COL4A5 COL4A6 COL5A1 COL5A2 COL5A3 COL6A1 COL6A2 COL6A3 COL6A5 COL6A6 COL7A1 COL8A1 COL8A2 COL9A1 COL9A2 COLEC10 COLEC11 COLEC12 CRIM1 CRNN CTSF CTSH CTSK CTSV CXCL10 DAG1 DSG2 EGFL6 EGFLAM ENPP2 EYS FASLG FBN1 FGF8 FGFBP3 FLG FLNA FREM3 GDF10 GDF5 GEMIN5 GREM1 GSN HEXB HMCN1 HYOU1 IBSP IGF1 INSL6 ISM1 ISM2 KRT2 LAMA1 LAMA2 LAMA3 LILRA1 LOXL3 LSP1 MACROH2A2 MEP1A MEPE MST1 MUC12 MUC5AC MXRA5 NTN4 OTOL1 P4HA1 PI3 PKM PROS1 PSMA8 RSPO1 S100A8 SELENBP1 SEMA4F SEMA6A SPARC ST14 SYNE2 TEX15 THAP4 TTN UGP2 USH2A UTRN VIT WNT10A WNT4
Column: ART-71-196-s001.docx-2-Unnamed_3
Caption: ELISA, immunoprecipitation and osteoclast cultures, and in vitro bone erosion assay are provided in **Supplementary Materials and Methods**  Click here for additional data file

Genes (141): ADAM15 ADAM19 ADAM30 ADAM8 ADAMTS1 ADAMTS12 ADAMTS15 ADAMTS2 ADAMTS9 ADAMTSL4 ADAMTSL5 AGRN AMBP ANK2 ARPC2 BCL9 BMP1 BMP4 BMP5 CCN5 CD44 CFB CFD CLEC2B COL11A2 COL12A1 COL23A1 COL27A1 COL2A1 COL4A2 COL4A4 COL5A1 COL5A2 COL5A3 COL6A1 COL6A2 COL6A3 COL6A5 COL6A6 COL9A1 COP1 CRNN CRTAC1 CSPG4 CSPG5 ELANE EMILIN1 EMILIN2 EMILIN3 F13B FAM20A FBLN7 FCN2 FGF2 FLG FLG2 FNDC1 GDF7 H2BW2 HDGF HNRNPA2B1 HRNR HSPG2 IGF2R IGFBPL1 IL17D ILF3 KRT1 KRT10 KRT2 KRT9 LAMA3 LAMB1 LAMC1 LGALS3BP LGALS9B LMNA LMTK2 LOXL3 LRP1 LTBP1 LTBP2 MATN1 MATN3 MED13L MEGF8 MMP17 MMP2 MMP28 MUC5B MUC6 MYH11 NCAN NOTCH4 NRG1 NRP2 NTNG2 OIT3 P3H1 P3H3 PCOLCE PGLYRP2 PI16 PLXNB2 PLXNB3 PSMB8 PTPRG PTPRJ QSOX1 RAB11FIP3 RPTN RSPO1 RSPO3 S100A3 SCUBE2 SEMA3C SEMA3E SEMA3F SEMA4F SEMA5B SERPINA9 SFRP5 SMOC1 THBS1 TINAGL1 TLL1 TMPRSS15 TNC TNFSF14 TNR TNXB TTN USH2A VASN VWA5B1 VWA5B2 VWF WNT1 WNT10B WNT9A ZSWIM6
Column: ART-71-196-s001.docx-3-Citrulline_1
Caption: ELISA, immunoprecipitation and osteoclast cultures, and in vitro bone erosion assay are provided in **Supplementary Materials and Methods**  Click here for additional data file

Genes (147): ADAM12 ADAM23 ADAM33 ADAMTS14 ADAMTS20 ADAMTSL2 ADAMTSL4 ADGRV1 AEBP1 ANGPTL3 ANXA5 ATXN2L BCL9 BMP8A C1QTNF7 C5 C7 C8A CAPG CCN5 CD55 CDCP2 CFD CHADL CILP CLTC CNTF COL10A1 COL12A1 COL14A1 COL17A1 COL1A1 COL1A2 COL20A1 COL22A1 COL3A1 COL4A2 COL4A3 COL4A4 COL4A5 COL5A2 COL6A1 COL6A2 COL6A5 COL7A1 CRTAC1 CSPG4 CTBS CTSH DAG1 DKK3 DMBT1 DUOX1 EMILIN1 EXTL1 F13A1 FAM20C FBN1 FBN3 FGA FLG2 FNDC7 FUCA2 GAS6 GDF10 GLDN HMCN1 HPS1 HRNR HYI IGFBP3 IGFBP4 IL18 IL26 INSL6 ITIH5 KRT1 KRT10 KRT9 KY LAMB2 LAMB3 LCP1 LGI2 LMAN1L LOXL4 LTBP2 LTBP3 MASP2 MATN2 MDH1 MEGF8 MMP10 MMP3 MMP7 MMRN1 MRC2 MST1 MUC2 MUC3A MUC4 MUC5AC NOTCH4 NRG2 NRP2 NTN1 OGFOD2 OVGP1 PDGFD PDGFRB PLAT PLOD3 PLXNA1 PLXNA3 PLXNB1 PLXNB3 PRPF6 PRSS3 PSPN PXDN RYR1 SCUBE2 SEMA5B SEMA6D SFTPC SLC14A2 SLIT1 SLIT2 SLIT3 SNED1 SPAM1 SULF1 SVEP1 TEX15 TGM1 THSD4 TNC TTN USH2A VWA2 VWA7 WFIKKN2 WNT2B WNT4 WNT6 WNT8B WNT9A
Column: ART-71-196-s001.docx-4-Citrulline_1
Caption: ELISA, immunoprecipitation and osteoclast cultures, and in vitro bone erosion assay are provided in **Supplementary Materials and Methods**  Click here for additional data file

Genes (155): ADAM22 ADAM28 ADAMTS20 AGGF1 AKR1B1 ANK2 ANKRD18A ANXA9 AOC3 APOA2 APOB ARPC1B ATRN C1QC C1QL1 C1QL2 C1QL3 CCL8 CCN6 CD55 CDH13 CDH5 CFI CHRDL2 CLEC4E COL14A1 COL15A1 COL16A1 COL17A1 COL1A1 COL1A2 COL22A1 COL24A1 COL3A1 COL6A3 COL6A5 COL6A6 COL8A1 COL9A3 CST9 CTSC CTSD CTSH CXCL5 CXCL6 ELN EMCN EMILIN2 ENO1 EXTL2 F11 F13B FBN1 FBN2 FGF12 FGFBP1 FGL2 FLG2 FLNA FRAS1 FREM2 GAPDH GDF5 GDI1 GLIPR2 GPC3 GPI H2AX HAPLN3 HMCN1 HPSE2 HSP90B1 HSPA8 HTRA1 HTRA4 IGF1 IGFBP2 IGFBP4 IGSF10 IL16 ISLR ITIH3 ITIH5 KCP KIT KLKB1 KRT2 KY LAMA1 LTBP1 LTBP2 LTF MACROH2A2 MASP2 MDH1 MEGF10 MFAP3 MFAP4 MUC16 MUC2 MUC5AC NDNF NEO1 NOTCH4 NPM1 NTN4 OLFM1 OTOG OVGP1 P3H2 PAMR1 PEPD PGD PIK3C2G PLOD2 PPIA PPIB PRCP PRPF6 PRSS1 PRSS12 PRSS3 RELN RPTN SCUBE2 SEC16B SEMA3A SEMA6C SERPINA1 SERPINA10 SERPINA3 SERPINA5 SERPINA6 SERPINA9 SERPINH1 SLC38A10 SLIT3 SPAM1 SULF1 SVEP1 SYNE2 TECTA TGFBI TGM5 TGM7 THBS1 TIA1 TNN TNXB TTN USH2A VEGFD VWDE VWF WIF1
Column: ART-71-196-s001.docx-4-Homocitrulline_1
Caption: ELISA, immunoprecipitation and osteoclast cultures, and in vitro bone erosion assay are provided in **Supplementary Materials and Methods**  Click here for additional data file

Genes (157): A1BG A2M ABI3BP ADAM11 ADAM15 ADAM22 ADAM8 ADAMTS12 ADAMTS16 ADAMTS6 ADAMTSL3 ADGRV1 AEBP1 AMH APOE AZGP1 BASP1 C10orf88 C1QTNF4 C1R C4A C5 CAT CCDC125 CCN2 CD44 CD55 CDH13 CILP CILP2 CNDP1 COL6A3 COL6A5 COL6A6 CP CPAMD8 CPQ CRIPTO CSPG4 CSPG5 CTSL CTSV CX3CL1 CYRIB EGFLAM ELFN1 EMILIN3 ENO1 ESM1 F10 F5 FBLN1 FBLN7 FCGBP FCN2 FGA FGB FGF6 FLG FLG2 FN1 FNDC1 FOLR3 FRAS1 FREM1 FREM2 FUCA1 FUCA2 GEMIN5 GPI HGF HHIP HMCN1 HPSE2 HRNR IBSP IGFBP3 IHH IL16 IL17A ILF3 IMPG2 ITIH2 ITLN2 KNG1 KRT1 KRT10 LAMA3 LAMA4 LAMA5 LAMC1 LCP1 LMNA LRP1 LTBP1 LTBP3 LTBP4 LTF MMP21 MMP9 MPO MST1 MUC12 MUC17 MUC5B MYH11 NAGLU NELL2 NID2 NOTCH4 OTOG P3H2 PAPPA2 PDGFB PGK1 PLOD1 PLXDC1 PLXNA4 PLXNB1 PRSS12 PRSS2 PSMA2 PSMB5 PTGDS PXDNL PZP RASGEF1A RYR1 SCUBE3 SEMA4B SEMA6B SEMA6C SEMA7A SERPINC1 SERPINI1 SLIT3 SNED1 SVEP1 TGM2 TGM7 THBS1 THPO TIA1 TINAG TSPEAR TTN USH2A VCAN VIT VNN1 VWA5B2 VWA7 WFIKKN2 WHAMM WNT16 WNT2B ZP1
Column: ART-71-196-s001.docx-5-Citrulline_1
Caption: ELISA, immunoprecipitation and osteoclast cultures, and in vitro bone erosion assay are provided in **Supplementary Materials and Methods**  Click here for additional data file

Genes (161): A1BG A2M A2ML1 ADAM30 ADAMTS19 ADAMTS8 ADGRF5 ANGPT1 ANGPTL6 ANK2 ANXA5 ATXN2L BCAN BDNF BMP1 BTNL8 C2 C5 CAPNS2 CBLN2 CBX3 CCBE1 CHRD CILP CLEC4F CNDP1 COL11A1 COL13A1 COL15A1 COL16A1 COL17A1 COL18A1 COL19A1 COL1A1 COL1A2 COL20A1 COL21A1 COL22A1 COL24A1 COL2A1 COL3A1 COL4A1 COL4A3 COL4A5 COL5A1 COL5A2 COL5A3 COL6A1 COL6A2 COL6A3 COL6A5 COL7A1 COL8A1 COL9A1 COLEC10 CPAMD8 CSHL1 CSPG4 CSPG5 CTBS CTSF DUOX1 EDA EGFR EGLN1 EYS F13A1 F13B FAM20C FBLN1 FBN1 FGF2 FLNA FRAS1 FREM3 GDF10 GDF7 GLDN GPC3 GSN H1-0 H1-10 H1-6 HADHA HAPLN2 HAPLN4 HHIP HMCN1 HRG HYOU1 IGFBPL1 IL20 IL26 ISM1 ITGAM ITIH5 KRT9 KY LAMB4 LAMC2 LMAN1L LOX LOXL2 LTBP2 LTBP3 LTBP4 MASP2 MATN4 MCAM MDH1 MEGF8 MINPP1 MMP10 MMP28 MMRN1 MRC2 MUC12 MUC16 MUC20 MUC5B NCAM1 NEO1 NGLY1 NRG2 NRG3 NUCB1 PAPLN PCSK6 PLXNA1 PODN PRDX5 PRSS3 PSMA5 PSMB6 PTPRS RSPO4 RYR1 SCUBE2 SEMA4D SEMA7A SERPINB13 SFRP1 SFRP5 SLIT1 SLIT2 SNED1 TCHHL1 TCN2 TGFB3 TGM2 TMPRSS15 TNC TNR TTK TTN UGP2 VCL VWA2 VWA7 WNT6 WNT9A
Column: ART-71-196-s001.docx-6-Citrulline_1
Caption: ELISA, immunoprecipitation and osteoclast cultures, and in vitro bone erosion assay are provided in **Supplementary Materials and Methods**  Click here for additional data file

Genes (114): ACTR2 ADAM18 ADAM8 ADAMTS8 ADAMTSL3 ADGRV1 ANGPT1 ANXA4 ANXA5 ANXA6 APOB ATXN2L BCAM BGLAP C1QB C9 CALR CD44 CHAD COL11A1 COL11A2 COL12A1 COL13A1 COL14A1 COL15A1 COL16A1 COL17A1 COL18A1 COL19A1 COL1A1 COL21A1 COL22A1 COL24A1 COL25A1 COL27A1 COL28A1 COL2A1 COL3A1 COL4A1 COL4A2 COL4A3 COL4A4 COL4A5 COL5A1 COL5A3 COL6A1 COL6A2 COL6A3 COL6A5 COL6A6 COL7A1 COL8A2 COL9A1 COL9A2 COLEC10 CSF1R DCD DLG5 DSC1 DSG2 ELFN1 ELFN2 EYS F2 FGF17 FGFBP3 FRAS1 GDF5 GLDN GSN GSTO1 H1-3 HAPLN1 HMCN1 HMSD IFNW1 IGF1 IL16 ISM1 ISM2 JAML KERA KIT LAMA3 LAMA4 LOXL3 MAN1A1 MEPE MST1 MUC5AC NIPBL NPM1 NPNT PDIA3 PI3 PIK3C2G PKM PTPRJ RCSD1 S100A8 SELENBP1 SEMA3B SERPINA1 SFTPD SLC38A10 SRPX ST14 SVEP1 TTN UGP2 UTRN VWA2 WDR1 WNT4
Column: ART-71-196-s001.docx-6-Homocitrulline_1
Caption: ELISA, immunoprecipitation and osteoclast cultures, and in vitro bone erosion assay are provided in **Supplementary Materials and Methods**  Click here for additional data file

Genes (160): A1BG A2M ADAM11 ADAM19 ADAM23 ADAM30 ADAMTS17 ADAMTS19 ADGRF5 ADGRV1 ANK2 ARHGDIA ATRN ATXN2L BCL9 BMP5 BTNL8 C1QTNF3 C2 C5 CAPG CBLN2 CDH11 CHRD CHRDL1 CNDP1 COL11A1 COL11A2 COL13A1 COL14A1 COL18A1 COL1A1 COL1A2 COL21A1 COL22A1 COL24A1 COL27A1 COL2A1 COL3A1 COL4A1 COL4A2 COL4A5 COL5A1 COL5A2 COL5A3 COL6A1 COL6A3 COL6A5 COL6A6 COL7A1 COLQ CP CPAMD8 CSF1R CSPG4 CSPG5 CTBS CXCL6 DSC3 EGFLAM EGFR F13B F5 FAM20C FBLN7 FBN3 FGF2 FGF8 FGFR1 FLG2 FLNA FN1 FRAS1 FREM3 GDF10 GLDN GPC3 GSN H3C1 HABP2 HAPLN4 HHIP HMCN1 HRNR HYAL1 IGF2R IGFBP6 ISM1 KRT9 LAMB2 LGI2 LMAN1L LOX LRP1 LRR1 LTBP1 LTBP2 LTBP3 LTBP4 MASP2 MDH1 MEGF8 MMP2 MMP28 MMRN1 MRC2 MUC16 MUC4 MUC5B MXRA5 NCAM1 NEO1 NGLY1 NRG2 NRG3 NTN3 NUCB1 PCSK6 PKM PLXNB3 PLXNC1 PODN PODNL1 PRDX5 PRPF6 PRSS3 PSMA5 PSMB6 PSPN PXDN PZP RSPO4 RYR1 SEMA4D SEMA6C SEMA7A SFRP1 SFRP5 SIRPA SLIT1 SLIT2 SNED1 SULF1 SVEP1 TCHHL1 TCN2 TGFB3 TGM1 THAP4 THBS3 TMPRSS15 TTK USH2A VPS4A VWA2 VWA3A VWA3B VWA7 WNT5A WNT6
Column: ART-71-196-s001.docx-7-Citrulline_1
Caption: ELISA, immunoprecipitation and osteoclast cultures, and in vitro bone erosion assay are provided in **Supplementary Materials and Methods**  Click here for additional data file

Genes (136): ACTR2 ADAM18 ADAM22 ADAM8 ADAMDEC1 ADAMTS14 ADAMTS5 ADAMTS6 ADAMTS8 ADAMTSL3 ADGRV1 AKR1B1 ANOS1 ANXA1 ANXA4 ANXA5 ANXA6 APOB BCAM BGLAP C1QB C5 C7 C9 CACNA2D1 CALR CD44 CHAD CHRDL2 COCH COL11A1 COL11A2 COL12A1 COL14A1 COL15A1 COL16A1 COL17A1 COL18A1 COL19A1 COL1A1 COL22A1 COL23A1 COL24A1 COL25A1 COL27A1 COL28A1 COL2A1 COL3A1 COL4A1 COL4A2 COL4A3 COL4A4 COL4A5 COL4A6 COL5A1 COL5A2 COL5A3 COL6A2 COL6A3 COL6A5 COL6A6 COL7A1 COL9A1 COL9A2 COLEC10 CRHBP CRNN CSF1R CTSF CTSK DCD DLG5 DSC1 DSG2 EDIL3 EGFR EYS FGF17 FGFBP3 FLNA FN1 FRAS1 GDF5 H1-3 HMCN1 HYOU1 IFNW1 IGF1 IL16 ISM1 ISM2 JAML KERA LAMA3 LGALSL LILRA1 LMAN1L LOXL3 LSP1 MAN1A1 MBL2 MEP1A MEPE MMP15 MST1 MUC5AC NIPBL NPM1 NPNT NTN4 OTOG P4HA1 PDIA3 PEBP4 PI3 PIK3C2G PKM PROCR PRPF6 PTPRS RCSD1 S100A8 SELENBP1 SEMA6C SERPINE1 SFTPD SLC38A10 SRPX2 SVEP1 THPO TNN TTN UTRN VWA2 WDR1 WNT4
Column: ART-71-196-s001.docx-7-Homocitrulline_1
Caption: ELISA, immunoprecipitation and osteoclast cultures, and in vitro bone erosion assay are provided in **Supplementary Materials and Methods**  Click here for additional data file

Paper: PMC6563427
